Paper: PMC7182024 (part 1 of 3)
Gene lists read by software from the paper's tables and supplementary files (Rummagene). Names were converted to human gene symbols, whatever the organism studied; row order is not kept.

Column: peerj-08-8911-s010.xlsx-Sheet1-Unnamed_5; peerj-08-8911-s010.xlsx-Sheet1-Unnamed_6
Caption: previous DE analysis, 1109 DE lncRNAs targeting DE mRNAs were identified In all correlations (**Table S6**)  The 1,109 co-expression relationships as linear correlations whereby one lncRNA targets one mRNA  Click here for additional data file
Genes (127): ABCC1 ACIN1 ACSL5 AOPEP AP3B1 APBA2 ARID1B ARPP19 ATAT1 ATM BIVM BTN3A3 C2orf42 C9orf72 CACTIN CAMSAP2 CAP1 CASK CASP10 CCAR1 CCHCR1 CD151 CHD9 CNN2 DENND3 DNAJC7 DPP3 DTNB DUS2 EFTUD2 EIF4G3 ELP2 EP400 EPB41 EXOSC2 FAM133B FAM219A FLII FOSB GABBR1 GFM1 GIT1 GNG2 GPRASP1 GSTM1 GTF3C2 HCK HDAC6 IKZF1 IMPDH1 INTS8 IRF3 ITM2C KCTD17 KIAA0586 LARP4 LMF1 LRRFIP1 MAP4 MAPK8 MAPK9 MATR3 MCM8 MED24 MEGF8 MRFAP1 MRPL37 MRPS27 MYADM NAA30 NAIP NAPB NCALD NFATC2 NIN NLRX1 OCRL PDPR PDXK PHLDB2 PIK3C2B PIP5K1A PITPNC1 PLCD1 PLXNB2 PUM1 PXK RAB37 RARA RBCK1 RCC1 RFX5 RGPD8 RIC3 RIF1 RPS2 RPS3A RPS6KA1 RPS9 RTEL1 SEC14L1 SLBP SLC24A4 SLC29A2 SLC35A3 SLC4A5 SLMAP SMARCE1 SMC4 SMIM8 SPG7 SRP54 SRP72 ST6GAL1 STK26 SUPT5H TBC1D4 TENT5A THUMPD3 TMEM87A TRRAP TSC1 ZBTB22 ZFYVE9 ZNF324B ZNF577 ZSWIM8

Column: peerj-08-8911-s011.xlsx-Sheet1-Top_50_hub-genes_caculated_with_12_algorithms
Caption: focused on those mRNAs that were regulated by lncRNAs and their functional enrichment analysis. **Table S7**  The intersection list of the top 50 hub-mRNAs calculated using 12 algorithms  Click here for additional data file
Genes (51): ACIN1 AP2M1 AP3B1 ARID1B ATM CANX CAP1 CCAR1 CCM2 CHD9 EFTUD2 EIF4G3 EML4 EP400 EXOSC2 FLNB GFM1 GNG2 HDAC6 HNRNPUL1 IKZF1 IRF3 KDM6A MAPK8 MAPK9 MATR3 MCC MCRS1 OCRL PIK3C2B PIP5K1A PLCD1 PSME2 RPL7 RPS2 RPS3A RPS9 SLBP SMARCE1 SMC4 SPG7 SRP54 SRP72 STK24 STK26 SUPT5H TIMM50 TRRAP TUBB TXNL4A USP1

Column: peerj-08-8911-s011.xlsx-Sheet1-Unnamed_2; peerj-08-8911-s011.xlsx-Sheet1-Unnamed_3; peerj-08-8911-s011.xlsx-Sheet1-Unnamed_12
Genes (50): AP2M1 AP3B1 ARID1B ATM CANX CAP1 CCAR1 CCM2 CHD9 DPF2 EFTUD2 EP400 EXOSC2 FOSB GFM1 GNG2 HDAC6 HNRNPUL1 IMPDH1 IRF3 KDM6A MAPK8 MAPK9 MATR3 MCRS1 MRPL37 MRPS27 NFATC2 OCRL PIK3C2B PIP5K1A PLCD1 PUM1 RPL7 RPS2 RPS3A RPS9 SLMAP SMARCE1 SMC4 SPG7 SRP54 SRP72 STK24 STK26 TRRAP TUBB TXNL4A USP1 ZNF281

Column: peerj-08-8911-s011.xlsx-Sheet1-Unnamed_4
Genes (50): ACIN1 AP2M1 AP3B1 ARID1B ATM CANX CAP1 CCAR1 CCM2 CHD9 EFTUD2 EIF4G3 EML4 EP400 EXOSC2 FLNB GFM1 GNG2 HDAC6 HNRNPUL1 IKZF1 IRF3 KDM6A MAPK8 MAPK9 MATR3 MCRS1 NFATC2 OCRL PIK3C2B PIP5K1A PLCD1 RPL7 RPS2 RPS3A RPS9 SLBP SMARCE1 SMC4 SPG7 SRP54 SRP72 STK24 STK26 SUPT5H TIMM50 TRRAP TUBB TXNL4A USP1

Column: peerj-08-8911-s011.xlsx-Sheet1-Unnamed_5
Genes (50): ACIN1 AP2M1 AP3B1 ARID1B ATM CANX CCAR1 CCM2 CHD9 EFTUD2 EML4 EP400 EXOSC2 FLNB FOSB GFM1 GNG2 HDAC6 HLA-A HNRNPUL1 IKZF1 IRF3 KDM6A MAPK8 MAPK9 MATR3 MCRS1 MRPL37 MRPS27 NFATC2 OCRL RARA RPL7 RPS2 RPS3A RPS9 SLBP SMARCE1 SMC4 SPG7 SRP54 SRP72 STK26 SUPT5H TIMM50 TRRAP TUBB TXNL4A USP1 ZNF281

Column: peerj-08-8911-s011.xlsx-Sheet1-Unnamed_6
Genes (50): ACIN1 AP2M1 AP3B1 ARID1B ATM CANX CASK CASP10 CCM2 CNN2 EIF4G3 EP400 FLNB GFM1 GNG2 HDAC6 HLA-A HNRNPUL1 IRF3 KDM6A LRRFIP1 MAPK8 MAPK9 MATR3 MON2 NFATC2 NLRX1 OCRL PIP5K1A PSME2 RARA RIF1 RPL7 RPS2 RPS3A SLBP SMARCE1 SMC4 SRP54 STK24 STK26 SUPT5H TCOF1 TIMM50 TRRAP TUBB TXNL4A USP1 USP25 ZMYM3

Column: peerj-08-8911-s011.xlsx-Sheet1-Unnamed_7
Genes (50): ABCC1 ACIN1 AP2M1 AP3B1 ARID1B ATM CANX CASK CASP10 CHD9 EIF4G3 EP400 FLNB FOSB GFM1 GNG2 HDAC6 HLA-A HNRNPUL1 IRF3 KDM6A LRRFIP1 MAPK8 MAPK9 MATR3 NFATC2 OCRL PSME2 RARA RHNO1 RIF1 RPL7 RPS2 RPS3A RTEL1 SLBP SMARCE1 SMC4 SPG7 SRP54 STK26 SUPT5H TCOF1 TIMM50 TRRAP TUBB TXNL4A USP1 ZMYM3 ZNF281

Column: peerj-08-8911-s011.xlsx-Sheet1-Unnamed_8
Genes (50): ACIN1 AP2M1 AP3B1 ARID1B ATM CANX CASP10 CCAR1 EFTUD2 EML4 EP400 EXOSC2 FLNB FOSB GFM1 GNG2 HDAC6 HLA-A HNRNPUL1 IRF3 KDM6A MAPK8 MAPK9 MATR3 MCRS1 NFATC2 OCRL PSME2 RARA RHNO1 RIF1 RPL7 RPS2 RPS3A RPS9 RTEL1 SLBP SMARCE1 SMC4 SPG7 SRP54 SRP72 SUPT5H TCOF1 TIMM50 TRRAP TUBB TXNL4A USP1 ZNF281

Column: peerj-08-8911-s011.xlsx-Sheet1-Unnamed_9
Genes (50): ACIN1 AP2M1 AP3B1 ARID1B ATM CANX CASP10 CCAR1 CHD9 EFTUD2 EML4 EP400 EXOSC2 FLNB FOSB GFM1 GNG2 HDAC6 HLA-A HNRNPUL1 IRF3 KDM6A MAPK8 MAPK9 MCRS1 NFATC2 PSME2 RARA RHNO1 RIF1 RPL7 RPS2 RPS3A RPS9 RTEL1 SLBP SMARCE1 SMC4 SPG7 SRP54 SRP72 SUPT5H TCOF1 TIMM50 TRRAP TUBB TXNL4A USP1 ZMYM3 ZNF281

Column: peerj-08-8911-s011.xlsx-Sheet1-Unnamed_10; peerj-08-8911-s011.xlsx-Sheet1-Unnamed_11
Genes (50): ACIN1 AP2M1 AP3B1 ARID1B ATM CANX CASK CASP10 CCM2 EFTUD2 EP400 FLII FLNB GFM1 GNG2 GSTM1 HDAC6 HLA-A HNRNPUL1 IRF3 KDM6A LRRFIP1 MAPK8 MAPK9 MATR3 MON2 NLRX1 OCRL PIP5K1A PSME2 RARA RCC1 RPL7 RPS2 RPS3A RPS6KA1 SLBP SMARCE1 SMC4 SPG7 SRP54 STK26 SUPT5H TCOF1 TIMM50 TRRAP TUBB TXNL4A USP1 ZMYM3

Column: peerj-08-8911-s011.xlsx-Sheet1-Interaction
Genes (24): AP2M1 AP3B1 ARID1B ATM CANX EP400 GFM1 GNG2 HDAC6 HNRNPUL1 IRF3 KDM6A MAPK8 MAPK9 RPL7 RPS2 RPS3A SMARCE1 SMC4 SRP54 TRRAP TUBB TXNL4A USP1

Column: peerj-08-8911-s008.xlsx-mRNA-Unnamed_1
Caption: in HCs vs. HPs and HCs vs. ECs are shown in Tables S3 and **S4**  Lists of DE mRNAs and lncRNAs in HCs vs. elite controllers (ECs)  Click here for additional data file
Genes (2317): AAAS AASDH ABCA2 ABCA7 ABCB8 ABCB9 ABCC4 ABCC5 ABCF3 ABHD14B ABHD18 ABHD2 ABHD3 ABHD5 ABI1 ABI3 ABLIM3 ABR ABTB3 ACAA1 ACACA ACADM ACBD5 ACD ACE ACIN1 ACOT7 ACOX1 ACP3 ACSF2 ACSF3 ACSL1 ACSL4 ACTB ACTG1 ACTN1 ACVR1 ACY1 ADAM12 ADAM19 ADAM22 ADAM28 ADAM8 ADAMTS10 ADAMTSL4 ADARB1 ADAT3 ADCY3 ADCY7 ADD1 ADGRE2 ADGRG1 ADM ADNP ADORA2A ADPRH ADRM1 AFAP1 AFF1 AFF3 AFTPH AGAP1 AGAP5 AGBL2 AGBL3 AGER AGL AGRN AHDC1 AHI1 AHSA1 AIF1 AIFM3 AIG1 AK3 AKAP1 AKAP19 AKAP9 AKIRIN1 AKR1E2 AKT1 AKT2 AKTIP ALDH16A1 ALDH3A2 ALG1 ALG13 ALG8 ALKBH2 ALMS1 AMBRA1 AMD1 AMDHD2 AMPD3 AMT AMZ2 ANAPC11 ANGEL2 ANGPTL6 ANK3 ANKLE2 ANKRD11 ANKRD13B ANKRD16 ANP32E AOAH AP1B1 AP1G1 AP2S1 AP3B1 AP3D1 AP4B1 AP4M1 APAF1 APBA2 APBB3 APH1A APOL1 APOL3 APTX ARAP3 ARF1 ARFGAP1 ARFIP1 ARFIP2 ARFRP1 ARHGAP11A ARHGAP26 ARHGAP32 ARHGAP4 ARHGAP9 ARHGDIA ARHGDIB ARHGEF10 ARHGEF12 ARHGEF4 ARHGEF7 ARHGEF9 ARID4A ARL4A ARL4C ARMC10 ARMC2 ARMC5 ARMC6 ARMCX5 ARNT ARPC1B ARPP19 ARRDC1 ASAH1 ASAH2B ASAP1 ASB1 ASB2 ASB8 ASCC1 ASCC2 ASL ASPH ASTE1 ASTN2 ASXL1 ATAT1 ATF2 ATF7IP2 ATG10 ATG4A ATG4C ATG9A ATMIN ATOSA ATP1A1 ATP2A2 ATP2C1 ATP5MC1 ATP5MC2 ATP5MK ATP6AP2 ATP6V0E2 ATP6V1D ATP6V1H ATXN10 ATXN2L ATXN3 AUH AUTS2 AVL9 AVPR1A AZI2 B3GAT1 B4GALT2 BABAM1 BABAM2 BACH1 BACH2 BAG6 BAP1 BARD1 BAZ2A BBS1 BBS9 BBX BCAS4 BCAT2 BCL11A BCL2L1 BCL2L11 BCL2L12 BCL2L13 BCL2L14 BCL2L2-PABPN1 BCL7B BCOR BCR BCS1L BEND2 BEST1 BICDL2 BID BIN1 BIRC2 BIRC5 BKGD BLVRA BMAL1 BMPR2 BNIP2 BPHL BPNT1 BRD4 BRD8 BRF1 BRPF1 BSCL2 BTBD18 BTBD3 BTF3 BTN2A2 BTN3A2 BTN3A3 BTRC BUD23 C14orf93 C18orf54 C19orf12 C19orf25 C19orf47 C19orf53 C1QA C1QB C1QC C2 C2CD2 C2orf15 C3orf18 C3orf52 C5AR1 C6orf163 C7orf25 C8G C8orf58 C9orf72 CABP4 CACNA1H CACNA2D2 CACNB1 CACNB3 CACYBP CALCOCO1 CALML4 CAMK2G CAMKK2 CAMSAP2 CAMSAP3 CANX CAP1 CAPG CAPN10 CAPN3 CAPRIN2 CAPZB CARHSP1 CASK CASP10 CASP2 CASP3 CASQ1 CAVIN2 CBFA2T2 CBFA2T3 CBLB CBY1 CC2D1B CCAR1 CCDC12 CCDC124 CCDC125 CCDC13 CCDC136 CCDC138 CCDC142 CCDC157 CCDC159 CCDC43 CCDC57 CCDC59 CCDC61 CCDC66 CCDC88A CCDC92 CCHCR1 CCM2 CCNA2 CCNB1IP1 CCND3 CCNE1 CCNG1 CCNY CCP110 CCR2 CCSER2 CCT3 CCT6B CCT7 CD14 CD151 CD28 CD300LF CD33 CD44 CD47 CDC14A CDC14B CDC25B CDC27 CDC42EP2 CDCA8 CDH23 CDIN1 CDIPT CDK11A CDK11B CDK13 CDK16 CDK17 CDK18 CDK5RAP2 CDKN1B CDKN2A CEACAM1 CELF1 CELF2 CENPK CENPL CENPT CEP131 CEP170B CEP57 CEP57L1 CEP63 CEP78 CEP85 CERS2 CERS4 CERS5 CERT1 CES1 CFAP119 CFB CFL1 CHADL CHAMP1 CHD1L CHD2 CHD4 CHD8 CHD9 CHEK2 CHI3L2 CHID1 CHKA CHRM3 CIITA CIMAP1B CISH CIZ1 CLASP1 CLASP2 CLCN3 CLDN15 CLDN9 CLDND1 CLIC1 CLINT1 CLIP4 CLK2 CLN3 CLN5 CLN8 CLPTM1L CLUH CMC2 CMKLR1 CMTM3 CMTR2 CNKSR2 CNN2 CNOT10 CNOT2 CNOT4 CNP CNPPD1 CNPY3 CNTRL COASY COBLL1 COG2 COL18A1 COL27A1 COL6A3 COL8A2 COMMD6 COPB1 COPRS COPS4 COPS7A COPS7B COQ2 COQ7 COQ8B CORO1A CORO1B CORO1C CORO7 COTL1 COX5A CPEB2 CPM CPNE1 CPSF4 CPSF7 CRBN CREB1 CREB3L4 CRELD2 CREM CRK CRLS1 CRTC1 CRYZ CS CSDE1 CSF2RA CSNK1E CSNK1G1 CSTF2 CTDP1 CTDSPL CTDSPL2 CTNNB1 CTNND1 CTPS2 CTSB CTTN CTU2 CUL1 CX3CR1 CXCR6 CXXC4 CXorf38 CYB561 CYBC1 CYBRD1 CYFIP2 CYP20A1 CYP2D6 CYP4F22 CYP4F3 CYRIB CYTH1 DAB2 DAGLB DALRD3 DAPK1 DAPK2 DAZAP2 DCAF1 DCAF11 DCAF6 DCAF8 DCK DCLRE1C DCUN1D2 DCUN1D4 DDB2 DDN DDR1 DDX1 DDX11 DDX19B DDX24 DDX31 DDX39B DDX3X DDX5 DDX59 DEDD2 DEF8 DENND1C DEPDC5 DEPTOR DERA DERL1 DERL2 DET1 DGCR8 DGKA DGKG DGLUCY DHPS DHRS13 DHTKD1 DHX30 DIAPH1 DIP2C DIPK1A DLG1 DLG3 DLGAP1 DLGAP4 DLGAP5 DMAP1 DMTF1 DMTN DNAAF10 DNAAF11 DNAJA3 DNAJB6 DNAJC11 DNAJC2 DNAJC7 DNAL1 DNASE1L1 DNM1L DNM3 DNMT3A DOCK8 DOCK9 DOK1 DOK3 DONSON DOP1A DPF2 DPH5 DPP3 DPY19L4 DRAP1 DRC10 DRC2 DRC3 DRC4 DRG2 DSC1 DSE DSN1 DST DTHD1 DTNB DTNBP1 DTX2 DTX4 DUS2 DUSP22 DUSP6 DVL2 DYNC1H1 DYNC1I2 DYRK1A DYRK1B DYSF EBF4 ECHDC1 ECSIT ECT2 EDA EDAR EEF1A1 EEF1B2 EEF1D EFCAB12 EFTUD2 EGFL8 EHBP1L1 EHMT2 EIF2AK2 EIF2B4 EIF3B EIF3CL EIF3E EIF3K EIF4B EIF4G3 EIF5A EIPR1 ELAC2 ELMO2 ELMO3 ELOC ELP2 ELP3 ELP5 EML4 EMSY ENDOV ENKUR ENO3 ENOPH1 ENOSF1 ENOX2 ENSA ENTPD4 ENTPD6 EOGT EOLA1 EP400 EPB41 EPB41L2 EPB41L5 EPC2 EPHB6 EPHX1 EPHX2 EPS15L1 EPS8 ERBIN ERCC6L ERGIC3 ERI2 ERI3 ERMARD ERVK3-1 ESR1 ESRRA ETV7 EVC2 EVI2B EVL EWSR1 EXD2 EXOC3 EXOSC2 EYA3 EZH1 EZH2 F13A1 F5 FAAP20 FAAP24 FAH FAM107B FAM111A FAM111B FAM114A2 FAM135A FAM13A FAM149B1 FAM217B FAM219A FANCA FANCM FARP1 FARP2 FASTK FASTKD2 FASTKD4 FAU FBXL13 FBXL17 FBXO38 FCGR1A FCGR3B FCGRT FCHO1 FCMR FCSK FDFT1 FDXR FECH FERRY3 FES FGFR1 FGGY FIGNL1 FIRRM FKBP1A FKTN FLNB FLT3LG FMN1 FMR1 FOS FOXM1 FOXP1 FOXP4 FOXRED2 FRMD3 FRMD8 FRYL FSBP FUT8 FXR1 FXYD5 FYB1 FYCO1 G2E3 G6PD GAB3 GALK1 GALK2 GALNS GALNT10 GAREM2 GATD3 GCC2 GCFC2 GCOM1 GEMIN2 GFI1B GGNBP2 GGPS1 GIGYF2 GIMAP1-GIMAP5 GIMAP4 GIPC3 GIT1 GLIPR1L2 GLIPR2 GLT1D1 GLUL GLYCTK GLYR1 GMPR2 GNAI2 GNB1 GNE GNG2 GNL3 GNPDA1 GOLGA2 GOLGA6L10 GOLGA6L4 GOSR2 GP1BB GPAA1 GPANK1 GPAT3 GPBAR1 GPR108 GPR171 GPRASP1 GPS1 GPSM1 GPSM3 GRAMD1B GRB2 GRINA GRN GRSF1 GSDMB GSE1 GSKIP GSN GSS GTF2A2 GTF2H1 GTF2H2C GTF2IRD2 GTF3C2 GTPBP2 GTPBP8 GUCY1A1 H2BC11 H2BC18 HACE1 HADHA HADHB HAGH HARS1 HARS2 HAUS4 HAUS8 HBA2 HCK HCLS1 HDAC10 HDAC11 HDAC5 HDAC6 HDAC8 HDGFL2 HDLBP HEATR5A HECTD4 HERC6 HEXD HGS HHAT HIGD1A HIPK1 HIPK3 HIVEP1 HK3 HLA-A HLA-DMB HLA-DQB1 HM13 HMBOX1 HMGB1 HMGB3 HMGN2 HMGXB4 HMOX2 HNRNPAB HNRNPC HNRNPH1 HNRNPH2 HOXB3 HPCAL4 HPGD HPS1 HPS5 HPSE HSD17B4 HSDL2 HSP90AB1 HSPA8 HSPA9 HTATSF1 HVCN1 HYAL2 HYCC1 HYOU1 IARS1 IBTK IDH1 IDH3G IFI6 IFIT2 IFITM1 IFITM2 IFNLR1 IFRD1 IFT122 IFT172 IFT20 IFT52 IFT74 IFT80 IGF1R IGFL2 IKBKG IKZF1 IKZF2 IKZF3 IKZF4 IL12RB1 IL12RB2 IL17RC IL18RAP IL1RAP IL32 IL4I1 IL7R IMMP1L IMMT IMPA1 IMPDH1 INCENP INF2 INO80B INO80D INPP4A INPP4B INPP5A INSIG1 INSR INTS15 INTS3 INTS6L IP6K2 IPCEF1 IPO11 IPPK IQCE IQCN IQSEC2 IRAK1 IRF3 IRF5 IRF7 IRF9 IST1 ITFG1 ITGA2B ITGB1BP1 ITGB2 ITGB3 ITM2C ITPR1 ITPRID2 JADE1 JAML JCHAIN JDP2 JMJD7-PLA2G4B JRK JUP KANSL1 KBTBD4 KCNA2 KCNC1 KCNK7 KCNMB1 KCTD15 KCTD17 KCTD7 KDM2B KDM3A KDM5B KDM5D KDM6A KDM8 KIAA0040 KIAA0232 KIAA0586 KIAA0753 KIAA1191 KIAA1586 KIAA1671 KIF13B KIF1B KIF21A KIF21B KIF22 KIF26A KIF2A KIZ KLC1 KLC2 KLHL2 KLHL24 KLHL31 KLHL32 KMT5C KPNA5 KPNB1 KRABD2 KRABD4 KRABD5 KRIT1 KTN1 KXD1 L3MBTL1 L3MBTL3 LACC1 LAIR1 LARGE2 LARP1 LARP1B LARP4 LARP7 LARS1 LBR LCLAT1 LCOR LCP1 LEPR LGALS9 LIG1 LILRA1 LILRA2 LILRB1 LILRB2 LILRB3 LIMA1 LIMK2 LIMS1 LIMS3 LIN54 LINS1 LIPC LIPT1 LITAF LMBR1 LMF1 LMLN LMNA LMO7 LOC128125816 LONP1 LPIN1 LRP8 LRRC20 LRRC27 LRRC8D LRRFIP2 LRRN3 LSM12 LSM14B LTA LTBP1 LTO1 LUC7L3 LY6E LY6G6F LYPLA1 LYSMD2 LYSMD4 LZTFL1 LZTS1 MACF1 MADD MAEA MAF MAGED2 MAGED4B MANBA MAP1LC3A MAP2K3 MAP3K4 MAP3K7 MAP3K7CL MAP3K9 MAP4 MAP4K2 MAP4K3 MAP4K4 MAP7 MAPDA MAPK7 MAPK8 MAPK9 MAPKAPK3 MAPRE2 MARCHF1 MARCHF6 MARCHF7 MARK2 MAST4 MASTL MATCAP2 MATK MATR3 MAZ MBNL2 MBOAT7 MBP MCCC1 MCM3 MCM8 MCPH1 MCTP1 MDC1 MDGA1 MDH2 MDP1 MEA1 MED14 MED16 MED17 MED23 MED24 MEF2A MEF2C MEGF8 MEMO1 MEN1 METTL13 METTL25B METTL8 MEX3D MFAP3 MFAP3L MFGE8 MFN2 MFSD12 MGA MGAT4B MIA3 MICAL2 MICB MICOS13 MIER2 MIGA1 MIMS1 MINK1 MIS12 MISO1 MKNK2 MLH1 MLH3 MLLT10 MLX MME MOB3A MON1A MON1B MON2 MORF4L2 MPIG6B MPND MPPE1 MPST MPV17 MR1 MRFAP1 MROH1 MROH6 MRPL15 MRPL22 MRPL35 MRPL55 MRPS27 MRTFB MS4A1 MS4A7 MSANTD2 MSH5 MSH6 MSL3 MSN MSRB3 MTA3 MTCL3 MTERF4 MTF2 MTFR1L MTG1 MTHFR MTMR1 MTMR4 MTNAP1 MTRES1 MTRF1L MTRR MTX3 MUTYH MVK MXRA7 MYADM MYB MYBPC3 MYC MYCT1 MYL6 MYL6B MYLK MYO15B MYO5A MYO7A MYO7B MYOF MYOM2 MYRF MZF1 N4BP2L2 NAA10 NAA60 NAAA NACA NAIP NAP1L1 NAPRT NARF NAT9 NAV1 NBAS NBEA NBN NBPF11 NCALD NCAPG2 NCAPH NCDN NCEH1 NCKAP1L NCOA4 NCOR2 NDOR1 NDRG2 NDST1 NDUFAF7 NDUFB5 NDUFB6 NDUFC1 NDUFS1 NEDD1 NEDD4L NEDD9 NEIL1 NEIL2 NEK1 NEK4 NEK6 NELL2 NEU3 NF2 NFE2L2 NFIA NFIC NFIX NFKBID NFKBIZ NFRKB NFS1 NFU1 NFXL1 NFYC NHERF1 NHERF2 NHLRC3 NHLRC4 NHSL2 NIBAN2 NIBAN3 NICOL1 NIF3L1 NIN NIPA1 NKAPD1 NKIRAS1 NLRC4 NLRP1 NLRP3 NLRX1 NMNAT3 NOAZFP NOL4L NOL8 NOLC1 NONO NOP2 NPFF NPIPA8 NPIPB12 NPIPB4 NPL NQO2 NR2C1 NR3C1 NR4A1 NR4A3 NRDC NRF1 NRIP1 NRL NRM NSD2 NSMCE1 NT5C3A NT5C3B NT5E NTAQ1 NUB1 NUCB2 NUDT16L1 NUDT2 NUMB NUMBL NUP214 NUP54 NUP58 NUP85 NUP98 NUSAP1 NVL NXPE3 OAT OBSCN OCIAD1 OGA OGDH OGFOD2 OGG1 OLFML2A OPA1 OR4D1 ORC4 ORC6 OS9 OSBPL2 OSBPL8 OSBPL9 OSCAR OSGEPL1 OTUD5 P2RX5 P2RY11 P2RY6 P4HA1 P4HB PABPC1L PACSIN1 PAICS PAK1 PAK4 PALLD PALS2 PAM PAQR4 PAQR6 PARD6A PARK7 PARP10 PARP3 PARVG PAXBP1 PBDC1 PBRM1 PBX1 PBX3 PCBP4 PCCA PCED1A PCGF5 PCK2 PCLAF PCNA PCSK5 PCYT2 PDCD1 PDCD2 PDCD4 PDE4B PDE4DIP PDE6B PDE6D PDE8A PDGFD PDLIM7 PDP1 PDXDC1 PDXK PEAR1 PELI2 PELP1 PEPD PEX12 PEX16 PEX5 PF4 PFDN1 PFKFB3 PFKM PGAP1 PGM3 PHACTR1 PHACTR2 PHACTR4 PHB1 PHB2 PHETA1 PHF12 PHF20L1 PHF3 PHF6 PHF7 PHLDB2 PHOSPHO1 PHRF1 PI4KB PICALM PID1 PIGB PIGG PIGK PIGN PIGV PIK3CB PIK3CD PIK3R5 PILRA PILRB PIN4 PIP5K1A PISD PKHD1L1 PKIA PKMYT1 PKN2 PKNOX1 PKP4 PLA2G15 PLA2G6 PLAUR PLCB1 PLCB3 PLCD1 PLCG2 PLCH1 PLCH2 PLCXD1 PLD2 PLD3 PLEC PLEKHA2 PLEKHA5 PLEKHA8 PLEKHB2 PLEKHG4 PLEKHG5 PLIN3 PLIN4 PLOD2 PLPPR2 PLXNB2 PML PMPCA PMS1 PMS2 PNKP PNPLA6 POC1A POC1B POC5 POF1B POLD1 POLD2 POLE POLG POLH POLI POLL POLR1C POLR2B POLR2E POLR2H POLR2M POLR3E POLR3H POMT1 POP1 POR PORCN POT1 POU2F1 POU2F2 PPA2 PPAN PPARD PPARGC1B PPBP PPFIBP1 PPIG PPIP5K1 PPM1K PPOX PPP1R12A PPP1R12B PPP1R18 PPP1R21 PPP1R3E PPP1R3F PPP1R7 PPP4R3A PPP6C PPP6R2 PPP6R3 PQBP1 PRDM10 PRDM2 PREB PRICKLE3 PRIMPOL PRKAR1A PRKAR2A PRKAR2B PRKCH PRKRA PRMT5 PRPF40B PRPS1 PRPS2 PRR13 PRR5-ARHGAP8 PRR5L PRRC2C PRRT2 PRSS12 PRXL2B PSD PSEN1 PSEN2 PSIP1 PSMA4 PSMC5 PSMD1 PSMD13 PSMD2 PSMD8 PSMD9 PSME2 PSME3 PSME3IP1 PSMG1 PSMG3 PSTK PTBP1 PTBP2 PTCH1 PTER PTGES3L-AARSD1 PTGR2 PTK2 PTMA PTP4A1 PTPN18 PTPN22 PTPN6 PTPRA PTPRM PTPRO PUF60 PUS7L PXK PYCR1 PYM1 QDPR QKI QTMAN R3HDM1 R3HDM2 RAB15 RAB18 RAB30 RAB34 RAB37 RAB43 RAB5B RABL2A RABL2B RAC2 RACGAP1 RACK1 RAD17 RAD23B RAD51 RAD51B RAD51D RAD52 RAE1 RAF1 RALGDS RAN RANBP1 RANGAP1 RAP1B RAP2C RAPGEF2 RAPGEF6 RAPGEFL1 RAPH1 RARA RARB RASA4 RASA4B RASGRP2 RASGRP4 RASSF2 RASSF3 RBBP4 RBBP7 RBCK1 RBFA RBL2 RBM17 RBM23 RBM33 RBM39 RBM47 RBM4B RBM6 RBMS3 RBPJ RCAN1 RCBTB2 RCC1 RECQL RECQL4 RELA REST REXO2 RFC4 RFESD RFFL RFX3 RFXANK RGPD1 RGPD5 RGPD8 RGS12 RHBDD1 RHBDL1 RHOC RHOH RHOT1 RIC1 RIC3 RIC8A RIF1 RIPOR2 RMP64 RNF10 RNF103-CHMP3 RNF111 RNF13 RNF130 RNF145 RNF17 RNF214 RNF32 RNF4 RNF43 RNPS1 RO60 RPE RPGR RPL10 RPL12 RPL15 RPL17 RPL17-C18orf32 RPL21 RPL23A RPL26 RPL30 RPL31 RPL35A RPL36 RPL36A-HNRNPH2 RPL38 RPL5 RPL6 RPL7 RPL7A RPLP0 RPS10 RPS10-NUDT3 RPS14 RPS19 RPS2 RPS26 RPS27L RPS3A RPS4Y1 RPS6 RPS6KA1 RPS6KA2 RPS6KA3 RPS6KC1 RPS9 RPSA RPTOR RPUSD1 RRN3 RSBN1 RSKR RSPO4 RSRP1 RTEL1 RTF2 RTKN2 RTN2 RTN3 RUFY1 RUFY2 RUNX2 RWDD4 SAAL1 SALL2 SAMD3 SAMD4A SAMD4B SAMD9 SAP130 SAP18 SAT1 SBNO2 SCAF8 SCAMP4 SCAND1 SCFD1 SCLT1 SCMH1 SCML1 SCO2 SCP2 SCRN1 SCYL1 SCYL3 SDAD1 SDCBP SDHD SEC14L1 SEC14L2 SEC14L5 SEC16A SEC23B SECISBP2L SECTM1 SELENOI SELENOW SEMA4D SEMA6C SENP5 SENP6 SENP7 SENP8 SEPTIN2 SEPTIN5 SEPTIN7 SEPTIN9 SERF2 SERPINB6 SERPINB8 SERPINE2 SETD3 SETD6 SETDB1 SGSM1 SH2B1 SH3BGRL2 SH3BP2 SH3BP4 SHISA5 SHKBP1 SHMT1 SHPRH SIGIRR SIGLEC10 SIN3A SIPA1L1 SIPA1L2 SIRAL2 SIRPA SIRPB1 SIRPG SIRT6 SIX5 SKIL SKOR1 SKP2 SLAMF1 SLAMF7 SLBP SLC10A3 SLC11A2 SLC12A6 SLC12A9 SLC14A1 SLC16A7 SLC1A7 SLC20A2 SLC22A31 SLC22A4 SLC22A5 SLC24A4 SLC25A10 SLC25A13 SLC25A14 SLC25A19 SLC25A22 SLC25A23 SLC25A3 SLC25A30 SLC25A35 SLC25A39 SLC26A11 SLC27A3 SLC29A1 SLC29A2 SLC2A9 SLC30A6 SLC33A1 SLC35A1 SLC35A2 SLC35A3 SLC35F3 SLC35H1 SLC37A3 SLC37A4 SLC38A5 SLC38A7 SLC38A9 SLC39A1 SLC39A11 SLC39A9 SLC3A2 SLC43A3 SLC44A1 SLC49A3 SLC4A5 SLC4A7 SLC52A2 SLC61A1 SLC6A12 SLC6A6 SLC7A8 SLC8A1 SLC8B1 SLC9A6 SLFN11 SLFN13 SLK SLTM SMARCA4 SMARCB1 SMARCC2 SMARCD2 SMARCE1 SMC2 SMC4 SMG1 SMG6 SMG7 SMIM29 SMIM7 SMN1 SMOX SMPD4 SMUG1 SMURF1 SNED1 SNRPD2 SNRPN SNUPN SNX1 SNX14 SNX16 SOCS2 SON SOS1 SP140L SPARC SPATA13 SPATS2L SPCS2 SPECC1 SPECC1L SPG7 SPHK2 SPI1 SPIDR SPIN3 SPN SPRED3 SPRY1 SPTAN1 SREBF1 SRGAP2 SRP9 SRPK2 SRRT SRSF2 SRSF4 SRSF5 SSBP3 SSH1 SSR4 SSTR3 ST3GAL3 ST6GAL1 ST7 STAG1 STAG2 STAG3 STARD3 STARD3NL STAT6 STC2 STIM2 STIMATE-MUSTN1 STK24 STK25 STK3 STK32C STK33 STK4 STOML1 STRADA STRADB STRC STRN3 STT3A STUB1 STX3 STXBP2 SUCO SUMO1 SUN1 SUOX SUSD3 SYK SYNE1 SYNGAP1 SYNJ1 SYNM SYNRG SYTL2 SYTL4 SYVN1 TAB3 TACC1 TAF1A TAF1C TAL1 TANGO2 TARBP2 TATDN1 TBC1D1 TBC1D13 TBC1D15 TBC1D17 TBC1D19 TBC1D2 TBC1D22A TBC1D24 TBC1D31 TBC1D3H TBC1D3L TBC1D4 TBC1D5 TBC1D8 TBCB TBCCD1 TBCE TBCK TBL3 TBP TBX19 TBXAS1 TCEAL4 TCEAL8 TCF20 TCF3 TCF4 TCF7 TCF7L2 TCOF1 TDRD15 TDRD3 TEAD1 TECPR1 TEDC1 TEN1 TENT2 TENT5A TERF2 TESK2 TESMIN TFEB TFEC TFG TFIP11 TGFBR3 TGFBRAP1 THAP6 THOC3 THOC6 THRA THTPA THUMPD3 TIAM1 TIGD6 TIMM50 TIMP1 TIMP2 TJP2 TK2 TKTL1 TLK2 TLR10 TLR4 TLR8 TM2D2 TM2D3 TM4SF19 TM7SF2 TMBIM1 TMBIM4 TMBIM6 TMC6 TMEM106B TMEM120A TMEM120B TMEM14C TMEM177 TMEM182 TMEM185A TMEM192 TMEM204 TMEM219 TMEM222 TMEM230 TMEM25 TMEM259 TMEM63B TMEM71 TMEM87A TMEM8B TMEM91 TMEM94 TMPO TMSB4X TMTC1 TMTC2 TMUB2 TNFAIP8 TNFRSF10C TNFRSF25 TNFRSF8 TNFSF12-TNFSF13 TNIP1 TNIP2 TNKS TNNI2 TNPO1 TNPO2 TNPO3 TNRC6A TOGARAM1 TOLLIP TOP6BL TOR1AIP1 TPM2 TPP1 TPRA1 TPRKB TPST2 TPX2 TRA2B TRAF1 TRAF3 TRAF5 TRAIP TRAPPC13 TREML1 TREX1 TREX2 TRIB2 TRIM16 TRIM2 TRIM24 TRIM27 TRIM39 TRIM46 TRIM65 TRIM69 TRIM8 TRIT1 TRMT13 TRMT61A TRMU TRPS1 TSC1 TSC2 TSC22D1 TSC22D3 TSEN15 TSEN2 TSEN34 TSNARE1 TSPAN14 TSPAN3 TSPO TSPOAP1 TSTD1 TTC1 TTC12 TTC24 TTC3 TTC39C TTC8 TTF2 TTI2 TTK TTLL3 TTLL7 TUBB TUBB1 TUBD1 TUBGCP2 TUFT1 TWNK TXN2 TXNDC11 TXNRD1 TYK2 TYMP TYW1B UAP1 UBA3 UBA5 UBA52 UBALD1 UBAP1L UBAP2 UBAP2L UBE2D3 UBE2F UBE2I UBE2V1 UBE3A UBL7 UBN1 UBQLN1 UBXN11 UBXN6 UCK1 UCKL1 UCP2 UGP2 UHRF1 ULK3 UNC13B UPF3B UROD USF1 USP11 USP19 USP21 USP25 USP30 USP39 USP40 USP45 USP8 UTP4 UTY UVSSA VAMP7 VAPB VAV2 VCAN VCL VDR VIPR1 VIPR2 VKORC1L1 VMO1 VPS35L VPS45 VPS50 VPS8 VSIG1 VWA5A WAC WASF3 WASHC2C WBP1 WDFY3 WDR18 WDR20 WDR25 WDR38 WDR44 WDR45 WDR47 WDR6 WDR74 WDR90 WDSUB1 WNT10B WWOX XAF1 XIAP XNDC1N XPC XRCC4 YEATS4 YIF1A YIPF3 YIPF6 YJEFN3 YPEL5 YY1AP1 ZBED1 ZBTB18 ZBTB21 ZBTB35 ZBTB40 ZBTB44 ZBTB45 ZBTB46 ZC3H10 ZC3H14 ZC3H8 ZC3HC1 ZCCHC10 ZCCHC9 ZDHHC1 ZDHHC11 ZDHHC16 ZDHHC6 ZDHHC9 ZEB2 ZFAND2B ZFAND6 ZFAT ZFHX3 ZFP37 ZFP64 ZFP90 ZFYVE1 ZFYVE16 ZFYVE27 ZFYVE28 ZFYVE9 ZGPAT ZGRF1 ZHX3 ZKSCAN1 ZKSCAN3 ZKSCAN5 ZKSCAN7 ZMIZ2 ZMYM3 ZMYND11 ZNF148 ZNF155 ZNF16 ZNF17 ZNF18 ZNF185 ZNF195 ZNF197 ZNF202 ZNF207 ZNF223 ZNF226 ZNF227 ZNF248 ZNF253 ZNF263 ZNF268 ZNF286A ZNF300 ZNF302 ZNF320 ZNF322 ZNF324B ZNF326 ZNF329 ZNF331 ZNF33A ZNF341 ZNF343 ZNF346 ZNF354A ZNF366 ZNF384 ZNF385A ZNF418 ZNF419 ZNF432 ZNF438 ZNF439 ZNF446 ZNF451 ZNF461 ZNF468 ZNF473 ZNF497 ZNF502 ZNF516 ZNF528 ZNF532 ZNF546 ZNF550 ZNF559 ZNF568 ZNF576 ZNF577 ZNF580 ZNF611 ZNF615 ZNF620 ZNF638 ZNF655 ZNF664 ZNF668 ZNF674 ZNF682 ZNF691 ZNF7 ZNF701 ZNF724 ZNF74 ZNF772 ZNF774 ZNF780B ZNF793 ZNF81 ZNF85 ZNF850 ZNF875 ZNF91 ZNG1A ZNG1E ZNG1F ZSCAN2 ZSCAN30 ZSCAN32 ZSWIM8 ZYX ZZZ3
